Source: Rummagene, which extracts columns of genes from supplementary tables. Genes are given as human symbols even where the study used another organism, and not in the table's order.

Genes (150): ABAT, ABCD2, AGFG1, AKAP13, AKAP9, ANK2, ANK3, ARHGEF28, ARIH1, ARL1, ARPP19, ATP4B, BACH1, BEX1, BNIP2, C1GALT1C1, CADPS2, CAST, CCNH, CD47, CD99, CFTR, CHEK2, CIT, CLIP1, CNR1, COX11, CPEB1, CREBL2, CREBZF, CUBN, CXXC4, CYP11A1, DENND2A, DIMT1, DIRAS3, DMD, EYA4, EZR, FAS, FGF1, FHL1, FLNB, FOXA1, GLYR1, HCCS, HIPK3, HOXA7, HOXA9, HOXB6, HOXB7, HOXC10, HOXC6, HP, IDH3A, IDS, IFT57, IGF1, IL5RA, INHBA, INPP4A, INPP5D, ITGB5, ITPR1, JADE1, JAM2, KCNJ16, KCNMB1, KPNA1, KPNA6, KRR1, LIMS2, LRRC2, LRRFIP2, MAP3K12, MAP3K2, MATN2, MDFIC, ME1, MED12, MID1, MNS1, MORC4, MPDZ, MSL3, NAB1, NAP1L3, NDE1, NDFIP1, NDN, NFYB, NIPSNAP3B, NR4A3, OCRL, OGT, P3H2, PDLIM1, PHTF1, POLDIP3, PON3, POP5, PPP4R3A, PRUNE2, RAB11A, RNF216, RPGR, RXRG, SAXO6, SCAF11, SCAMP1, SCN1A, SCN9A, SELENOT, SEMA3A, SHANK2, SLC25A14, SLC35A2, SLC9A6, SLIT3, SLN, SNRPN, SORBS1, SPATA6, STAG3, STXBP1, SUN1, TACC2, TEX261, TFF3, TGFBR3, TGOLN2, TLR4, TMOD1, TMX4, TPM1, TRDMT1, TSR2, TWF1, UBE2H, UBR5, UGP2, USP11, VAMP5, VTN, WDR5B, WDTC1, XRCC6, YIPF5, ZFR, ZNF331
Column: NIHMS981149-supplement-4.xlsx-Table_S3C-Table_S3C_List_of_human_SP-_PF-_ST-EPNs_and_ST-EPN-RELA_gene_sets
Caption: and compared their transcriptomes with those of normal mouse brain and PDGFA-driven mouse gliomas (**Table S3**)

Genes (296): ABCB9, ABCC5, ABHD4, ACAA1, ACADVL, ACKR3, ACO2, ADARB1, ADARB2, ADCY2, ADGRL1, ADIRF, ADRB2, AGL, AHCYL1, ALDH1L1, ALDH6A1, ALDH7A1, ALDH9A1, ANGPT1, ANKRD10, AP1S2, APBA2, APC2, APLNR, APOH, AQP1, AQP3, AQP4, ARAP2, ARL4C, ASAH1, ASPA, ASPH, ASS1, ATP13A3, ATP1A2, ATP1B1, ATP2B2, ATP2B4, ATP2C1, BAALC, BCAN, BCAT2, BCL2L1, BCR, BMP5, C1QTNF3, C4A, CA5B, CACNA1A, CALD1, CAMKK2, CAPN10, CAPN2, CAT, CD36, CD9, CDC42EP4, CDH22, CHD3, CLIP2, CLN6, CNDP2, CNTN1, CNTNAP2, COL9A2, COLEC11, CPNE6, CRB1, CSDC2, CSRNP3, CSRP1, CST3, CST4, CTDSPL, CTSH, CXCL2, CYP39A1, CYP4F12, CYP4F3, DAAM2, DACH1, DAO, DCLK1, DHTKD1, DPYSL2, ECM2, EDNRB, EFNB3, ELMO2, EMC2, EMP1, ENTREP1, ERCC1, ESS2, EYA2, F3, FADS3, FAH, FARP1, FERMT2, FHL5, FMO1, FXYD1, FXYD6, G6PC3, GADD45G, GALNT1, GARRE1, GCLC, GDF1, GFAP, GFPT2, GGH, GJA1, GM2A, GMPR, GNG11, GORASP1, GPM6A, GPR162, GRAMD2B, GSTM1, GSTM2, GSTM3, GTF3A, GYS1, H1-2, HADHB, HIF3A, HILPDA, HIP1R, HSPB2, ID1, ID2, ID4, IFI27, IGFBP5, IGSF1, IL11RA, INSL5, ITGB4, ITGBL1, ITM2C, ITPKB, KCND2, KCNN3, KDM4C, KMT5A, KPNA3, LAMA2, LAMP1, LDB2, LDHB, LGI1, LILRB1, LRRN2, LRRN3, MAPK8IP2, MAPKAPK2, MC1R, ME3, MECOM, MEIS1, MGST2, MLC1, MPRIP, MSX1, MT1X, MUC20, MYLK, MYO16, MYO18A, MYOD1, NDRG2, NDUFA8, NLGN3, NMT1, NSG1, NTRK2, PADI2, PAQR6, PAX3, PBX1, PCCA, PCP4, PDE4DIP, PDGFRL, PDHX, PDLIM4, PDLIM5, PDXK, PDZK1, PGAM2, PHYHIP, PICALM, PIK3R1, PLEC, PLEKHB1, PLN, PNMT, POLR2J, POLR2J2, POU2AF1, PPARG, PPIC, PPIF, PPM1F, PPP1R12B, PPP1R1A, PPP2R2B, PRCP, PRKACB, PRKD1, PRNP, PRODH, PTGIS, PTGS1, PTPRZ1, PTTG1IP, PYGM, QPRT, RASSF2, RELN, RGCC, RGL1, RGS11, RGS9, RHOBTB3, ROBO3, ROR1, RPS6KA5, RYR3, S100B, SAP30BP, SCRIB, SEC14L2, SEMA3B, SEMA3C, SERPINA3, SFN, SIRPA, SLC1A3, SLC20A2, SLC22A17, SLC22A3, SLC24A3, SLC25A20, SLC4A4, SLC6A12, SLC6A13, SNPH, SNTA1, SOCS5, SOX9, SPDEF, SPEG, SPOCK2, ST6GALNAC2, STARD3, STARD8, STEAP3, STK26, STX18, STX8, SULT1A1, SULT1A2, SULT1A3, SYCP2, TAGLN, TCAP, THRA, TJP1, TMEFF1, TNC, TNFAIP6, TNFRSF11B, TNXB, TOB2, TRPS1, TSC22D4, TST, TTC13, TTC4, TTYH1, TXNRD3, UPF3A, UQCRB, VCAN, VIPR2, WDR11, ZBTB18, ZFP36L1, ZHX3, ZIC1
Column: NIHMS981149-supplement-4.xlsx-Table_S3C-Unnamed_1
Caption: and compared their transcriptomes with those of normal mouse brain and PDGFA-driven mouse gliomas (**Table S3**)

Genes (433): ABCG1, ABL1, ACAT2, ACOT7, ACTR1A, ACVR1, ADAP1, ADCY3, ADGRB1, ADH5, AGRN, AK3, AKT1, ALAS1, AMD1, AMPH, ANP32A, ANP32B, APEX1, APLP2, ARAP3, AREL1, ARFGAP2, ARHGAP8, ARHGDIA, ARL3, ARPC1A, ASF1A, ATF4, ATG4B, ATP1B3, ATP2A2, ATP6V0C, ATP6V1H, AVL9, B4GALNT1, BAG2, BAIAP2, BARD1, BAZ1A, BCL11A, BCL11B, BCOR, BDNF, BIN1, BRSK2, BUB3, BZW2, CA8, CABP1, CACNA1G, CACNA2D2, CAMTA1, CARHSP1, CASP7, CBFA2T3, CBFB, CBX4, CCNB2, CCND1, CCNG2, CCT6A, CCT7, CD36, CDC14B, CDCA4, CDH11, CDK2, CDK4, CDKN1C, CDKN2C, CEBPA, CEBPG, CELSR3, CEP68, CERK, CHD5, CHEK1, CHPT1, CHST7, CHSY1, CIRBP, CITED1, CKS1B, CLDN5, CNTNAP1, COG8, COL18A1, COL5A1, COL9A3, CPNE1, CPT1A, CRABP2, CRLF1, CRYM, CS, CSE1L, CSNK1G2, CSNK2A1, CTBP2, CTDSP2, CTSK, CYBRD1, CYP26B1, DACT1, DAZAP1, DCXR, DDB2, DDX49, DGAT1, DGUOK, DKK2, DLX2, DNAJC9, DNM1L, DNMT1, DOK4, DPP3, DVL1, ECEL1, EDC4, EEF1A2, EFNA3, EFNA4, EIF3D, EIF3F, EIF4B, EIF4G1, ELF4, ELK3, ELL3, EMX2, ENPP1, EPB41L4B, EPHB2, EPHB3, EPHB4, F12, FADS1, FAM216A, FAM53B, FAM89B, FASN, FBXO21, FDFT1, FEN1, FGD1, FGF3, FGFR1, FOXG1, FRAT1, FSCN1, FXR2, FZD1, FZD10, FZD7, G3BP1, GAD1, GALNT14, GAS6, GHR, GLI2, GMPS, GNB1, GNG3, GORASP2, GPBP1L1, GPC1, GPR153, GPX4, GRB10, GRB14, GSE1, GTF2IRD1, GTPBP4, GULP1, H1-10, H2AZ1, HARS2, HDAC1, HDAC4, HINT1, HMGB3, HMGN2, HMGN3, HMGXB4, HMMR, HNRNPA3, HNRNPH3, HOMER2, HPCAL1, ICMT, IDE, IFNGR2, IGF2R, IMPDH1, INA, INHBB, INPP5A, INSIG1, IP6K2, IPO7, ISOC1, ISYNA1, JAG1, JAG2, KCNJ4, KCNK3, KCNQ2, KDM5B, KDM6A, KIF2C, KLC1, L1CAM, LDLR, LEF1, LHX2, LMO1, LMO4, LPL, LRP5, LRP8, LRPPRC, LTBP1, LYN, MAN2A2, MAP1LC3B, MAP2K3, MAPK12, MAPK14, MBTPS1, MCM6, MCM7, MCRS1, MDK, MED17, MELK, MERTK, MEST, MFAP2, MFAP3, MGAT2, MIF, MKNK2, MLLT11, MMP15, MMP23B, MRPL49, MRPS35, MSH6, MTCL1, MYLIP, NAP1L1, NCOR2, NEFL, NELL1, NFATC1, NKX2-2, NKX3-2, NME2, NOL7, NONO, NPTX1, NPTXR, NR2E1, NRBP1, NRCAM, NRGN, NUP98, NUSAP1, OAZ1, OIP5, OLA1, OLFM1, P2RX5, PAXIP1, PBK, PCDH11X, PCDH17, PCNA, PDCD2, PDGFRA, PHTF2, PKD2, PLCB3, PNRC2, POLDIP3, POLR2B, POLR2C, PPFIBP2, PPP1R14B, PRDM2, PRDX2, PSMA1, PSMA3, PSME1, PTH1R, PTMA, PTP4A3, PTPRC, PTTG1, PXDN, PYCR1, PYGO2, QSOX1, RAB1B, RACGAP1, RAF1, RANBP1, RBBP7, RBM4, RBX1, RCOR1, RELA, RHBDL2, RHOT2, RND3, RNF103, RNF138, RNPS1, RPA2, RPE65, RPL36AL, RPS16, RPS25, RTN3, RXRA, RYBP, RYK, SAMD4A, SAP30, SCAF8, SCAMP1, SCMH1, SDC1, SEMA5A, SEMA6A, SF3B3, SH3BP2, SH3BP5, SHB, SHISAL1, SIGIRR, SIM2, SIRT7, SIX3, SLBP, SLC12A7, SLC16A3, SLC1A5, SLC25A1, SLC2A4RG, SLC30A3, SLC38A2, SLC6A3, SLCO4A1, SMARCB1, SNAP25, SNCG, SNRPA1, SNRPG, SNTB2, SNX15, SPRED2, SQSTM1, SRD5A1, SREBF1, SREBF2, SRPK3, SRPX, SRSF7, SSR4, ST6GALNAC5, STAT6, STK25, SUMO2, SV2C, SVIL, SYNGR1, TBCC, TBX1, TBX3, TCF7L1, TCP1, TFPI2, TGIF2, TIMELESS, TLCD3A, TLE3, TLL2, TLX1, TM2D3, TM7SF2, TMC6, TMEM131, TMEM131L, TMPO, TNK2, TOX3, TRA2B, TRAFD1, TRAPPC4, TRMT112, TRMT5, TSEN34, TSPAN4, TULP3, TULP4, TWIST1, TWSG1, TYMS, UBE2I, UBE2S, UBE2V1, UBP1, UNC119, UNC5B, USP13, USP3, USP7, VASH1, VAV2, VDAC1, VWA1, WNT11, WNT7B, XPNPEP1, XPO1, XRCC5, YTHDF2, ZBTB1, ZNHIT3, ZWINT
Column: NIHMS981149-supplement-4.xlsx-Table_S3C-Unnamed_2
Caption: and compared their transcriptomes with those of normal mouse brain and PDGFA-driven mouse gliomas (**Table S3**)

Genes (194): ABTB2, ACP3, ACSS1, ADAMTS2, ADAMTSL2, ADAP1, ADGRB1, ADGRF5, ADGRL4, ADORA2B, ANGPTL6, APBA2, ARAP3, ARHGAP28, ASCL2, ATP11A, ATP6V1C2, BAIAP2, BRINP2, CA8, CABP7, CACNA1B, CACNA1G, CACNA1I, CACNA2D2, CALB1, CAMK2B, CASKIN2, CASZ1, CBFA2T3, CCND1, CDH22, CELF3, CELSR3, CEMIP2, CETP, CHD5, CHST1, CISH, CLDN10, CMTM8, COL18A1, COL9A3, CSGALNACT1, CSPG4, CUX2, CYP27C1, DACH1, DACT1, DIO2, DISP2, DOC2B, DOK4, DPYSL4, DRAXIN, DRP2, ECEL1, EDA, EEF1A2, ELAVL3, ELF3, ELFN1, ELL3, ELN, ENPP1, EPHB2, FAM167A, FAM43A, FAR2, FAT4, FHDC1, FMNL3, FRMD4A, FZD2, GABRA3, GAREM2, GCNT2, GDF10, GET4, GHR, GLI2, GNG3, GPC1, GPR153, GPR85, GPSM1, HES4, HOMER2, IGF2, IL18R1, INPP5A, ITM2A, ITPKC, JAG1, JAG2, KCNA3, KCNC4, KCNK10, KCNK3, KCNQ2, KIF21B, KIF26A, L1CAM, LDB2, LFNG, LINGO1, LMO1, LPCAT1, LPL, MAGEL2, MAGI3, MAMDC4, MAPKAPK3, MAPT, MCF2L, MEGF6, MERTK, MEST, MGLL, MICALL2, MMP16, MTSS2, MYCT1, MYO1B, MYO3A, NALF1, NES, NFATC4, NOTUM, NRP1, NRXN2, OBSL1, OSBP2, P2RX5, PAPSS2, PCDH8, PCP4L1, PDE10A, PDZRN4, PGF, PID1, PIEZO1, PIK3R3, PLCH2, PRDM11, PRR5, PSD2, PTHLH, PTN, QPCT, RAB7B, RAP1GAP, RCOR2, RELA, RPH3AL, RTN2, RUNDC3A, RUNDC3B, SCARA3, SCG3, SCML1, SCN8A, SDC1, SEMA6A, SEZ6L, SLC35E4, SORCS2, SP5, SRPK3, ST8SIA2, ST8SIA3, STARD4, STMN4, SYNDIG1, TBX3, TBX5, THSD7A, TMC6, TMEM132C, TMEM200C, TMEM255B, TMEM35A, TMEM63C, TMTC4, TSHR, TSPAN4, UBE2QL1, UNC5A, VIPR1, VSIG10L, WNT7B, ZIC1, ZNF185, ZNF521
Column: NIHMS981149-supplement-4.xlsx-Table_S3C-Unnamed_3
Caption: and compared their transcriptomes with those of normal mouse brain and PDGFA-driven mouse gliomas (**Table S3**)

Genes (348): ABCG1, ABL1, ACAT2, ACTR1A, ACVR1, ADCY3, ADH5, AGRN, AK3, AKT1, ALAS1, AMPH, ANP32B, ANP32D, APEX1, APLP2, ARAP3, ARHGAP8, ARHGDIA, ARL3, ARPC1A, ASF1A, ATF4, ATP1B3, ATP2A2, ATP6V0C, ATP6V1H, BAG2, BAIAP2, BARD1, BAZ1A, BCL11A, BCL11B, BCOR, BDNF, BIN1, BUB3, BZW2, CABP1, CACNA1G, CACNA2D2, CAMTA1, CARHSP1, CASP7, CBFA2T3, CBFB, CBX4, CCNB2, CCND1, CCNG2, CCT7, CD36, CDC14B, CDCA4, CDH11, CDK2, CDK4, CDKN1C, CDKN2C, CEBPA, CEBPG, CELSR3, CERK, CHD5, CHEK1, CHPT1, CHST7, CHSY1, CIRBP, CITED1, CKS1B, CLDN5, CNTNAP1, COG8, COL18A1, COL5A1, COL9A3, CPNE1, CPT1A, CRABP2, CRLF1, CRYM, CS, CSE1L, CSNK1G2, CTBP2, CTDSP2, CTSK, CYBRD1, DACT1, DAZAP1, DCXR, DDB2, DDX49, DGAT1, DGUOK, DKK2, DLX2, DNAJC9, DNM1L, DNMT1, DOK4, DPP3, DVL1, ECEL1, EEF1A2, EFNA3, EFNA4, EIF4G1, ELF4, ELK3, ELL3, EMX2, ENPP1, EPHB2, EPHB3, EPHB4, FADS1, FASN, FBXO21, FDFT1, FEN1, FGD1, FGF3, FGFR1, FRAT1, FSCN1, FXR2, FZD1, FZD10, FZD7, GAD1, GALNT14, GAS6, GHR, GLI2, GMPS, GNB1, GNG3, GORASP2, GPC1, GPR153, GPX4, GRB10, GRB14, GTF2IRD1, GTPBP4, H1-10, H2AZ1, HDAC4, HINT1, HMGB3, HMGN3, HMGN4, HMMR, HNRNPA3, HOMER2, HPCAL1, ICMT, IDE, IFNGR2, IGF2R, IMPDH1, INA, INHBB, INPP5A, INSIG1, IPO7, ISYNA1, JAG1, JAG2, KCNJ4, KCNK3, KCNQ2, KIF2C, L1CAM, LDLR, LEF1, LHX2, LMO1, LMO4, LPL, LRP5, LRP8, LRPPRC, LTBP1, LYN, MAN2A2, MAP1LC3B2, MAP2K3, MAPK12, MAPK14, MBTPS1, MCM6, MCM7, MCRS1, MDK, MELK, MERTK, MEST, MFAP2, MFAP3, MGAT2, MIF, MKNK2, MMP15, MRPL49, MRPS35, MSH6, MYLIP, NAP1L1, NCOR2, NEFL, NELL1, NFATC1, NKX2-2, NME2, NONO, NPTX1, NPTXR, NR2E1, NRCAM, NRGN, NUP98, NUSAP1, OAZ1, OIP5, OLFM1, PCDH11Y, PCDH17, PCNA, PDCD2, PHTF2, PKD2, PLCB3, PNRC2, POLR2B, POLR2C, PPFIBP2, PPP1R14B, PRDM2, PRDX2, PSMA3, PSME1, PTMA, PTP4A3, PTPRC, PTTG2, PYCR1, PYGO2, RAB1B, RACGAP1, RAF1, RANBP1, RBBP7, RBM4, RBX1, RELA, RHBDL2, RNF103, RNF138, RNPS1, RPA2, RPE65, RPL36AL, RPS16, RPS25, RTN3, RXRA, RYBP, RYK, SAMD4A, SAP30, SCAMP1, SCMH1, SDC1, SEMA5A, SEMA6A, SF3B3, SH3BP2, SH3BP5, SHB, SIGIRR, SIM2, SIRT7, SIX3, SLBP, SLC12A7, SLC16A3, SLC1A5, SLC25A1, SLC30A3, SLC38A2, SLC6A3, SLCO4A1, SMARCB1, SNAP25, SNCG, SNRPA1, SNTB2, SNX15, SPRED2, SQSTM1, SRD5A1, SREBF1, SREBF2, SRPX, SSR4, STAT6, STK25, SV2C, SVIL, SYNGR1, TBCC, TBX1, TBX3, TCF7L1, TCP1, TFPI2, TGIF2, TIMELESS, TLE3, TLL2, TLX1, TM7SF2, TMPO, TRAPPC4, TULP3, TULP4, TWIST1, TWSG1, TYMS, UBE2I, UBP1, UNC119, UNC5B, USP13, USP3, USP7, VAV2, VDAC1, WNT11, WNT7B, XPNPEP1, XPO1, XRCC5, ZBTB1, ZWINT
Column: NIHMS981149-supplement-4.xlsx-Table_S3D-Table_S3D_Result_of_GSEA_with_human_ST-EPN_gene_set_DEGs_in_PDGFA_tumors_relative_to_RELA_fusion_tumors_are_listed_in_the_table
Caption: and compared their transcriptomes with those of normal mouse brain and PDGFA-driven mouse gliomas (**Table S3**)

Genes (179): ABTB2, ACP3, ACSS1, ADAMTS2, ADAMTSL2, ADAP1, ADORA2B, ANGPTL6, APBA2, ARAP3, ARHGAP28, ASCL2, ATP11A, ATP6V1C2, BAIAP2, BRINP2, CABP7, CACNA1B, CACNA1G, CACNA1I, CACNA2D2, CALB1, CAMK2B, CASKIN2, CASZ1, CBFA2T3, CCND1, CDH22, CELF3, CELSR3, CEMIP2, CHD5, CHST1, CISH, CLDN10, CMTM8, COL18A1, COL9A3, CSGALNACT1, CSPG4, CUX2, DACH1, DACT1, DIO2, DISP2, DOC2B, DOK4, DPYSL4, DRAXIN, DRP2, ECEL1, EDA, EEF1A2, ELAVL3, ELF3, ELFN1, ELL3, ELN, ENPP1, EPHB2, FAM167A, FAM43A, FAR2, FAT4, FHDC1, FMNL3, FRMD4A, FZD2, GABRA3, GCNT2, GDF10, GET4, GHR, GLI2, GNG3, GPC1, GPR153, GPR85, GPSM1, HOMER2, IGF2, IL18R1, INPP5A, ITM2A, ITPKC, JAG1, JAG2, KCNA3, KCNC4, KCNK10, KCNK3, KCNQ2, KIF21B, KIF26A, L1CAM, LDB2, LFNG, LINGO1, LMO1, LPCAT1, LPL, MAGEL2, MAGI3, MAMDC4, MAPKAPK3, MAPT, MCF2L, MEGF6, MERTK, MEST, MGLL, MICALL2, MMP16, MTSS2, MYCT1, MYO1B, NALF1, NES, NFATC4, NOTUM, NRP1, NRXN2, OBSL1, OSBP2, PAPSS2, PCDH8, PCP4L1, PDE10A, PDZRN4, PGF, PID1, PIEZO1, PIK3R3, PLCH2, PRDM11, PRR5, PSD2, PTHLH, PTN, QPCT, RAP1GAP, RCOR2, RELA, RPH3AL, RTN2, RUNDC3A, RUNDC3B, SCARA3, SCG3, SCN8A, SDC1, SEMA6A, SEZ6L, SLC35E4, SORCS2, SP5, SRPK3, ST8SIA2, ST8SIA3, STARD4, STMN4, SYNDIG1, TBX3, TBX5, THSD7A, TMC6, TMEM132C, TMEM200C, TMEM255B, TMEM63C, TMTC4, TSHR, TSPAN4, UBE2QL1, UNC5A, VIPR1, VSIG10L, WNT7B, ZIC1
Column: NIHMS981149-supplement-4.xlsx-Table_S3E-Table_S3E_Result_of_GSEA_with_human_ST-EPN-RELA_gene_set_DEGs_in_PDGFA_tumors_relative_to_RELA_fusion_tumors_are_listed_in_the_table
Caption: and compared their transcriptomes with those of normal mouse brain and PDGFA-driven mouse gliomas (**Table S3**)

Paper: PMC6411037
